Gene lists read by software from the paper's tables and supplementary files (Rummagene). Names were converted to human gene symbols, whatever the organism studied; row order is not kept.

Genes (17): ZNF341, TYK2, DOCK8, ERBIN, FOXN1, LIG4, ZAP70, CHD7, DSG1, CDSN, IL2RG, ARPC1B, IL6R, IL6ST, MALT1, FLG, DCLRE1C
Column: fped-11-1129249.nxml--Pathogenetic_mechanism
Caption: atopy, range from immune system defect and alterations of skin barrier to metabolism perturbations (**Table 1**)  Classification of IEIs-ACytoskeletal abnormalitiesARPC1BDOCK8Impaired T cell receptor signalingCARD14 LOF/GOFMALT1Skin barrier dysfunctionDSG1FLGCDSNMast cell deregulationMetabolic disturbanceT cell repertoire restrictionZAP70IL7-RIL2RGLIG4DCLRE1CAtypical Complete DiGeorge Syndrome 22q11delCHD7FOXN1TBX1E1CCytokine signalling defectsZNF341TGFBRSTAT5bIL6STTYK2STAT6 GOFERBINIL6RARegulatory T Cell Defects

Paper: PMC10073443
